Paper: PMC12568457 (part 2 of 2)
Source: Rummagene, which extracts columns of genes from supplementary tables. Genes are given as human symbols even where the study used another organism, and not in the table's order.

Column: Table4.xlsx-GSE119987_DEGs-Gene_Symbol
Genes (1141): SH3TC1, BICC1, MICALL1, DOK5, CTSH, PPME1, CTSS, ENPP2, PRPS2, CD200, G0S2, H2AZ2, CLIP3, ELF1, OXTR, FLI1, SHOX2, STAT1, IER3, SRGN, RACGAP1, PPP6R3, TACC3, ARHGEF9, HSD17B2, SMUG1, RNF130, RAD21, HNRNPD, PROS1, EFNB2, ELOC, KIF26B, PRP4K, FAT4, ME1, FABP4, ZNF23, SLC17A5, SDF2L1, LARP4, JHY, MCAM, UBN1, DDX17, ABLIM3, ERMAP, CDC7, MCM4, LIMK2, CDC25C, ITPR2, SMARCB1, ELP5, IRS1, CENPA, PITX1, WDR76, SEPTIN6, RPS10, ORC6, SLC2A1, CENPF, ICAM1, PSMC3IP, APOL1, ERAP1, HMGN5, RABEP1, WWP1, H2BC5, PSMD11, KCNS3, NRXN3, MEGF8, SOAT1, NALF1, CPT1A, ISCA1, RPL37A, MPPE1, PHTF2, CENPM, GALNT12, CREBL2, DYNC1LI1, AGFG1, ABCC1, KRI1, HLX, SELENOP, PBLD, CTSK, FAM168A, GSTT2, GFRA1, IL13RA1, HELLS, RBMS2, TBX2, H2AC6, TK2, PLCXD1, NUSAP1, ZNF354A, AXL, CBFB, SLC7A11, H2BC12L, ARHGDIA, FBXO5, SPEN, NR1D2, LY96, KIF4A, IGFBP5, CTSC, SGCD, HOXB6, CPPED1, POLD1, REC8, GNAI1, DKK3, TP53I3, TAX1BP1, CBFA2T2, SF3B1, KRT19, RCBTB2, BLTP2, CDC45, DNAJC17, ATP6V0E1, MEST, TAF13, SSRP1, VAMP5, GPRC5A, ZNF529, S1PR1, OGFOD3, POLRMT, PPM1G, PIK3R3, SUMO1, TM2D1, RAB29, OAZ3, ABCA1, PCGF2, MAP1A, HNRNPM, H2BC9, KCNJ2, UXS1, NUDT1, MACROH2A2, LAS1L, B3GALT2, PPP2R1B, LMNB1, RBL2, CWF19L1, TGM2, SRSF7, STC1, CDCA3, ATP6V0A1, POLR2D, MYBL2, PNP, KPNA1, ID3, ADK, PCIF1, DCAF17, ID1, MRS2, NRIP1, MRPL2, SHCBP1, GOSR2, AMFR, BAZ2A, PMF1, SECISBP2L, PGD, NASP, KLF2, ZCCHC8, HMGA1, ATG12, CPS1, ITGA1, TCF7L1, APOOL, GMNN, RECK, GDF15, ERLIN2, MRPS28, SQSTM1, JADE1, CSNK2A1, APOC1, GIPC2, ZFYVE26, DENND5B, ZFP36L2, TMCC1, UBE3B, TNFSF9, DHFR, FTH1, CENPB, SLC39A8, STAG2, ARSJ, SMARCA4, NUP107, CCNF, DONSON, LRP1, SCN2A, ADARB1, ACSL4, UCP2, HOXD10, H4C8, SOX4, SULF1, CLCN4, CENPI, GINS3, UBIAD1, PGAP1, GGPS1, DARS2, DBF4, COL7A1, DENND1B, PLAT, RFC3, HAUS7, IL1A, JUNB, EPOR, NR2F1, DDX18, TYMP, AGL, MUS81, DCAF16, GINS4, SEMA5A, TGFB1, PLAG1, PLSCR4, ATP10D, CDC6, CHTOP, PIGA, MAP1B, GNS, KIFC1, TBL3, LYRM9, HSPB8, CDK2AP2, SVIL, OSTM1, CXXC1, TRIB2, TIMELESS, DNMT1, PKN1, SRRM1, PPFIBP1, RAD23A, CDA, DIRAS2, COL8A1, CCNG2, CHAF1A, PRKCI, SLC4A7, SERPINB7, MYO10, ARHGEF6, MNS1, TAGLN2, GTPBP2, BDH2, RSL1D1, KHDRBS1, SKAP2, PFAS, GAP43, PTGES, BACE1, SPTLC2, CRELD1, VAC14, ST3GAL6, FOXF2, ULBP2, MR1, RFC5, LDOC1, CCNK, DLGAP5, CHRM3, FZD6, SPTBN1, ATP2A3, FOS, TEAD1, DEPDC1, ZFHX4, HAS2, GINS2, SF3A2, THUMPD2, DNAJC9, LANCL2, ADCY3, NOLC1, TGFBR2, HK2, TRA2B, NCAM1, AKR1B10, OSBPL1A, IVD, MDM2, PRRC2C, RFC2, LMOD1, ZNF512B, PRSS2, ENO1, SERPINI1, ZNF225, SLC22A5, ADGRL4, ANKRD12, POLA1, TLE4, GCH1, SIDT2, PREPL, RNF38, HSD11B1, STS, DHRS3, MAN1A1, BCKDHA, MANF, AOPEP, TAF5, BSG, EPAS1, GABARAPL1, MANBA, DPYD, PTGS1, SYNJ2, MOXD1, RAB35, MYO19, ZNF432, SF3A3, JUN, SCPEP1, CALR, BDNF, CDT1, STXBP6, LGMN, GTF2H4, GALNT6, CLIC3, AVPI1, TNIK, NPIPB15, COPA, WFDC1, RNASEH2A, STEAP1B, ZBTB38, SOBP, ZNF804A, SLC35G2, FEN1, SNRNP70, YWHAE, ERC1, PTGER4, KHNYN, PLAAT3, MICAL2, PIAS2, BCCIP, SCARB1, TK1, NCS1, ID2, PPP1R3C, SP140L, EXOSC8, GFPT2, RCC1, MME, CCND2, MAP4K3, ANTXR1, PPFIBP2, PSPH, KNOP1, PRR16, BUB1, POLD3, ITPR3, CDC27, SPAG5, CCNA2, CA12, CEMIP, PDE5A, FUZ, PTGS2, UBE2D1, TFPI2, TOE1, BUB1B, ASAH1, KANK1, FUCA1, IDH2, IRAK4, PAQR4, HIRIP3, SYNJ1, INSR, PDE4DIP, DKK2, FN1, C2CD3, TP53I11, RRM1, ZWINT, CABYR, CRIP1, EMP2, PLK1, MANEA, UBE2S, ZWILCH, LRP12, ITPR1, DTYMK, KIF20B, FGF5, SLC5A3, TFDP1, MTF2, TRAPPC9, NLE1, MIS18BP1, PDGFD, TSPAN6, WNT2, NUPR1, ZSCAN26, FZD5, MCM5, TOB1, TNFRSF10D, NXPE3, IL6ST, SLC16A6, C6orf62, KLHL24, S100A3, PTMS, EID1, ELOVL5, GALNS, TPD52L1, DTL, TMEM144, LONP1, CDC20, HIC2, EBP, CNOT3, CBX5, PAGR1, PPIH, HIPK3, CDCA8, DYNC1LI2, AFG3L2, TPR, KLF4, CPSF6, PRSS12, ARG2, NCAPD2, EPHB6, MYO1B, ZBTB1, NLRX1, FRMD4A, GLI2, DBT, SALL1, SLC4A4, ZNF302, NNT, ABHD2, TRIP13, MCM6, DHPS, PRSS3, THNSL2, HOXB7, VEGFC, MELK, NSG1, E2F8, SLC30A1, MCM2, ASF1B, SOX11, KCNE4, KITLG, NQO1, EXOSC9, SAT1, RPS6KA2, TMEM168, NEFH, COL4A5, CAPN15, NEK2, GPATCH8, TMPO, TPD52, GSTM2, CLN6, SQOR, UBE2C, CLCC1, ECM1, RHOB, SLC35F5, RMI1, FAR2, HOXA10, RPL39L, F3, ARHGEF12, SNRPB, CAP2, ZBTB18, CRIP2, OIP5, HIBCH, IGFBP3, FAP, PRRX1, BMP4, AURKB, SERPINB1, CASP4, GPSM2, P3H2, MLPH, IQCK, TLE3, MCM10, SIVA1, WNT5A, AK5, NUP62, KLF13, EFEMP2, PIR, HSPD1, RNF24, FRY, H6PD, CTDP1, CYB561, N4BP2L2, RAD51AP1, MOK, HSPA12A, SINHCAF, ZNF528, AKT2, FUS, SLC7A1, HSD17B6, PARP2, GAREM1, RFC4, KIF22, ACSF2, TMEM140, KANSL1L, GCLC, PGK1, ITGB3, CALD1, ENDOD1, DMD, HEATR6, GRAMD1C, PINK1, MFAP5, EZR, TCOF1, SUGCT, ANGPT1, ZNF623, DRAM1, MAGI2, LIG1, PALS1, DYRK2, CCDC102B, STK4, AKR1C3, DUT, SNTA1, SLC1A1, KIF15, JCAD, KYNU, USP1, ANXA3, RRAGB, TNFRSF11B, ZSCAN31, POLE, BIRC5, CYRIA, HNRNPA3, PCDH7, ABCA8, SMC3, RRM2, SART3, RRP7A, KLHDC3, BTG2, BAMBI, E2F1, CYBRD1, KCNK2, ALAD, KIRREL1, KLF12, CAVIN2, COA1, ILKAP, SNRPE, PPM1B, ELOVL2, FKBP9, PDCD11, SPC25, CDC42, FOXO1, FGF7, PLXND1, FBN2, NT5DC2, MRPS31, SEPTIN11, SNRPA, HLA-DPB1, ARL4C, IL1B, SYNCRIP, PRKG1, KIF14, RGCC, H3-3A, EIF1AX, PI4K2A, STK26, FGF2, DSP, SGCG, HMGB2, NTF3, SNRPD1, HMOX1, SIK3, DUSP10, METTL1, PERP, AOX1, ESPL1, F2R, TTK, ITGA4, STX6, KRIT1, SLC22A3, EGFR, INPP5F, VPS13C, ROBO1, SYNPO, CARMIL1, ANPEP, GATA6, FERMT2, HPCAL1, CDK2, KLF5, KIF20A, ALDH1A1, LIPT1, IGF1R, CDK1, NUP188, KRAS, MARCKS, FBLN2, TUBG1, BORA, PSRC1, PLEK2, XRCC4, RPS11, MTA2, ALDH1A3, AKR1C1, RNFT2, OPTN, BHLHE41, ZNF609, SLFN12, CNOT9, CRMP1, HSPA4L, RP2, SH3BGRL, FBXL6, QPRT, THBS1, CPA4, GATA4, CLN8, DOCK9, SLC29A1, PDLIM7, ADAM23, SPATA7, SKA1, PCNT, TMEM39B, TRIM2, TNFRSF21, H2BC21, LMO4, TGFBRAP1, HMGB1, VGLL3, STK17A, CDKN2A, BRAP, FAS, SLC48A1, GSTM5, HNMT, HNRNPU, SRSF3, UBR7, ATP9B, CENPN, WASF3, ANK2, LRRFIP1, SLC22A4, SSX2IP, LAMA2, MAP4, ABCC5, FZD7, NABP1, ADAM17, EIF4B, RIT1, EZH2, SLC38A4, MKI67, SLC16A1, F2RL1, TEK, CLUH, TM4SF1, SMYD5, COL8A2, RBP1, LITAF, HJURP, SCG5, IKBKE, PRKACB, NAAA, NFE2L2, EDIL3, ETV4, LMNB2, LRRC17, IL15, CORIN, NIBAN1, PTGER2, SLC16A2, TUSC3, MFHAS1, KIAA0513, MAP3K5, PRR14, NCAPH, CROT, DLG1, MAOA, NAA15, ABCA5, EFEMP1, BLMH, MYO6, RNASET2, GSTM1, ZNF106, GLRB, SCP2, HDAC9, FOXM1, GMPS, RUVBL2, PEG10, CSGALNACT2, CENPU, CPD, ITSN1, EXOSC5, CD320, NLGN1, LGR4, PHF10, OSBPL10, RCBTB1, H2BC12, TGFB2, EXPH5, TRAP1, SMC4, NAB1, AZI2, DNMT3A, SLC52A2, HUS1, HIP1, SORT1, TARDBP, CARM1, ZBTB43, ZNF286A, KRT8, VEGFA, PRKAR2B, NUCKS1, LACTB2, CENPE, IQCE, RANBP1, SFMBT1, MAZ, NDN, FHL3, AKAP12, LAMP2, ZNF83, PIK3R1, MRTFA, ADM, SSPN, HSD17B14, PEX12, ATF5, COX7A1, CPQ, SLC11A2, ARHGEF40, ZMAT3, KIF2C, H1-2, NCAPH2, TMEM156, H2AX, PTPN11, ATP7A, ZFPM2, HOXC10, FUBP1, HDAC7, TBC1D2, CDH2, HOXB5, CFH, PRKACA, FAH, RPA3, MCCC1, GATA3, PSTPIP2, TPST2, DNAJB9, LPP, ATF3, CKS2, RESF1, ELK3, USP46, RETREG2, DDX52, ACAP2, SLC31A2, ADAM12, RFC1, TPP1, GPC4, XPO4, GTSE1, HGF, PARP8, GRIA1, ENO2, BAZ1B, NEFL, QKI, APLP2, MOSPD1, CLK4, POLE2, PLPP2, SNX27, PPARG, TNFAIP6, NLK, RAC2, SMAD5, NFIC, APLP1, PIK3IP1, SNX16, TLK1, NSD2, CNTRL, OSGIN2, SMARCC1, FABP5, PDSS1, ERCC6L, COL6A1, TAPBPL, CLEC2B, USP13, HMGXB4, KCNG1, SACS, ZXDC, OGFRL1, EDNRA, KIF18B, ZBTB20, HIF1AN, MCUB, GLS, PCDH9, PRRG1, SUV39H1, SDC3, AUTS2, PEX7, GLA, CDCP1, AFP, HSDL2, POLR2H, S100A2, MBIP, MOSPD2, PCLAF, RAB2A, BACE2, IRX5, PSIP1, CDKN2C, HMMR, MCL1, EXOSC2, TMEM80, SLC16A4, HLA-E, ENTPD6, FARP1, COQ7, AGTR1, GJC1, SCARA3, MAN2B2, DAPK1, TOMM40, MCM3, BMAL2, KLHL7, SLC38A6, SIK2, CKS1B, GPNMB, CAMKMT, B4GALT1, SLC25A16, SEMA3C, BANF1, ITGB1BP1, ZFR, TROAP, FYN, PAPPA, PLK4, PKP2, NUP155, CUL4B, PRUNE1, DTX4, TMEM242, DZIP1, CLN5, PA2G4, SLC20A2, SATB2, SEC14L1, IDUA, IL6, ALDH6A1, HAPLN1, CEP55, CSPG4, FAM13B, NUP85, F2RL2, DFFB, GAL, PDLIM5, ANKRD46, CASP1, GPR137B, TBC1D19, SLC12A4, ZNF468, PPP1R15A, EGR1, KCNN2, UBE2O, GRK6, SGSH, ILF3, ABCC4, PFKP, ZNF45, GHR, SESN1, TUBA4A, NETO2, PLEKHF1, FAM117A, SMCO4, PIMREG, PLCL2, CPAP, WDR74, MDC1, LRRC8B, MBD3, GAS6, KLF6, MCM7, CENPT, IFT74, ARMC9, ZNF329, GINS1, BARD1, MIS18A, MRTO4, H1-10, RTN1, KIF11, PRIM1, SARS2, HTR2B, MEGF9, CLK2, IER2, PARVB, FANCI, PDPN, TNFRSF14, FBXL2, DMXL2, ZNF33B, TEX30, MAPK13, MYL5, SCAMP1, DDX39A, STAT2, COL11A1, TFAM, DZIP3, RNF144A, CYP27A1, DNASE1L1, KCNMA1, SNRPA1, LEF1, SFRP1, GCNT1, LSM2

Column: Table4.xlsx-131_FRDEGs-Gene_Symbol
Genes (131): NEDD4, TXNRD1, BEX1, AURKA, PARP10, ADAM23, KIF20A, MGST1, CCDC6, GJA1, SREBF1, AKR1C1, HSPA5, ETV4, PIR, HELLS, G6PD, PAQR3, SIAH2, PARP3, CAPG, MAPK14, LCN2, TRIB3, NRAS, NR4A1, SLC16A1, NOX4, SQSTM1, PTGS2, CYP4F8, PHKG2, LPIN1, NDRG1, TLR4, SLC2A12, SLC2A1, KRAS, TYRO3, MAP3K5, SLC1A5, PDK4, ZEB1, SLC40A1, TNFAIP3, ASNS, CYB5R1, AKR1C3, SLC1A4, GCH1, IL6, EGFR, LIFR, ELAVL1, YTHDC2, NFE2L2, IREB2, CDCA3, SMAD7, STMN1, SUV39H1, RB1, GSTM1, SESN2, ACSL1, BMAL1, CDC25A, CP, EZH2, LAMP2, FAR1, IFNA8, SMPD1, CAMKK2, MAFG, GDF15, NNMT, INTS2, GALNT14, PRDX6, TSC22D3, NUPR1, LIG3, ZFP36, EIF2AK4, BCAT2, PGD, GCLC, TP53, CDKN2A, TUBE1, MDM4, FZD7, TXNIP, AKR1C2, CAV1, FXN, SCD, PML, FURIN, FH, GRIA3, NEDD4L, CD44, AHCY, PHF21A, MMP13, FABP4, MIB1, TFAM, SLC38A1, RARRES2, TRIB2, VLDLR, GABPB1, NCOA3, PROM2, DDIT4, AKT1S1, RRM2, SNCA, ACSL4, FADS2, PRKCA, CYGB, AIFM2, TF, ATF3, SREBF2, NF2, FADS1

Column: Table4.xlsx-Ferroptosis_genes-Gene_Symbol
Genes (408): MAP3K5, FURIN, FAR1, IFNA17, FBXW7, SQSTM1, INTS2, AGPS, CDKN2A, CISD2, ADAM23, HELLS, TGFB1, IL1B, TRIB3, MTF1, NCOA3, ALOX15, TF, ABCC1, PARP3, EGFR, PARP15, BRD7, GLRX5, SLC38A1, HRAS, MT1G, GPT2, SRSF9, TAFAZZIN, FTMT, CGAS, KEAP1, AHCY, SRXN1, ATP5MC3, ELAVL1, DCAF7, ABHD12, USP11, SESN2, IFNA14, PARP10, STK11, GALNT14, OTUB1, KLHL24, NCF2, LPCAT3, SMPD1, ACSL1, MAPK1, TMSB4Y, IFNG, MAPK8, CP, STMN1, POR, PIEZO1, SOX2, AGPAT3, CHAC1, MLST8, LYRM1, ACADSB, ALOX15B, RPTOR, LIFR, ARF6, TOR2A, RB1, SLC2A12, SLC2A3, MAPK3, CISD3, TFRC, SLC3A2, CYP4F8, SLC25A28, POM121L12, CPEB1, ACSL4, TRIB2, MTOR, NOX4, DLD, LCN2, PAQR3, PDK4, HERPUD1, PLIN2, SLC2A1, RPL8, IDH1, SCD, JDP2, SIAH2, ATF4, CHMP6, PEDS1, GABPB1, TXNIP, ZFP69B, KRAS, ELOVL5, SREBF1, TYRO3, HSD17B11, EMC2, CA9, TFAP2A, TMSB4X, LONP1, CD44, SRC, DRD5, ABCC5, CTSB, NFE2L2, CHP1, ZNF419, SLC7A5, COPZ1, CBR1, PEX2, PARP6, NR5A2, PHKG2, TP53, HSF1, LAMP2, VDAC2, BMAL1, GPX4, TNFAIP3, DUOX2, BNIP3, STAT3, YWHAE, TMBIM4, IFNA2, SMAD7, ARRDC3, ETV4, TUBE1, ISCU, IFNA1, ASNS, NOX1, DUSP1, SIRT6, CDO1, VCP, AKR1C1, DDIT4, RARRES2, CIRBP, SLC39A7, DDR2, USP35, PSAT1, EGLN2, JUN, ALOX12, CDCA3, SELENOI, TSC22D3, PROM2, PARP12, MYB, GOT1, CHMP5, HMOX1, CDC25A, ALOXE3, CISD1, CCDC6, AMN, MGST1, IREB2, RGS4, HIC1, QSOX1, CREB5, PCK2, WWTR1, PTEN, PARP11, MYCN, CD82, PARP4, CYGB, TRIM26, PHF21A, TRIM46, PEX6, MT3, IFNA16, ZFP36, ATG5, MAFG, HDDC3, HIF1A, GRIA3, PANX1, OSBPL9, MTDH, NOS2, PTGS2, BEX1, MAPK14, PGD, TTPA, SLC11A2, DECR1, SLC2A14, SIRT3, METTL14, SREBF2, YY1AP1, CAPG, PTPN6, P4HB, SNCA, PLA2G6, ALB, FTL, TP63, GPAT4, PARP2, YAP1, UBC, PRDX1, BRD4, FZD7, PEX10, CDKN1A, PRKAA2, EIF2S1, MIB1, AIFM2, HSPB1, SIRT1, CREB1, PARP16, NQO1, IFNA21, CYBB, MPC1, PLIN4, MTCH1, NR4A1, AR, TXNRD1, CS, FADS2, CEBPG, SMG9, CAMKK2, ACSL3, G6PD, ACSF2, ALOX12B, SUV39H1, IFNA6, SLC2A6, CLTRN, PEBP1, SAT1, NRAS, IFNA5, HSPA5, BECN1, RIPK1, IFNA13, ACVR1B, TFAM, MUC1, CYB5R1, CDH1, OXSR1, BRPF1, KDM5C, KDM3B, PARK7, PARP14, STING1, LPIN1, BRDT, PIK3CA, DUOX1, ACO1, TIMM9, ATF3, CAV1, SELENOS, FXN, DPP4, FABP4, LURAP1L, CBS, DNAJB6, KDM6B, DHODH, PANX2, IL6, NDRG1, FNDC5, AURKA, DRD4, HMGB1, PEX3, PARP9, ANGPTL7, PPARA, BRD3, PARP8, SLC2A8, ATM, MICU1, PIR, EIF2AK4, NFS1, YTHDC2, SOCS1, HCAR1, AKT1S1, GPX2, PDSS2, AEBP2, BCAT2, MEF2C, VEGFA, IFNA10, GSK3B, TSC1, NEDD4, NCOA4, ALOX5, HBA1, SLC40A1, GDF15, MMD, RBMS1, PRKAA1, KDM5A, DDIT3, IFNA8, FH, PARP1, KDM4A, LIG3, EZH2, AKR1C3, MLLT1, MDM2, NF2, KIF20A, GCLC, IDH2, HNF4A, GCH1, IFNA7, ATP6V1G2, NOX3, SLC1A5, PTPN18, GSTZ1, NGB, XBP1, IFNA4, GJA1, LCE2C, BRD2, FTH1, ANO6, SLC16A1, PML, KLHDC3, ECH1, SLC1A4, NEDD4L, CREB3, NOX5, VLDLR, MIOX, NNMT, SLC7A11, BAP1, TLR4, PRDX6, MDM4, GSTM1, PEX12, SETD1B, NUPR1, CARS1, MMP13, ATF2, ATG7, ZEB1, PRKCA, FADS1, KLF2, AKR1C2, RRM2, TGFBR1

Column: Table4.xlsx-20_HUB_FRDEGs-Gene_Symbol
Genes (20): HSPA5, SNCA, EGFR, PTGS2, MAPK14, SREBF1, KRAS, PRKCA, CD44, SQSTM1, ATF3, EZH2, TP53, IL6, TLR4, ELAVL1, NOX4, NFE2L2, CDKN2A, CAV1
